Source: Rummagene, which extracts columns of genes from supplementary tables. Genes are given as human symbols even where the study used another organism, and not in the table's order.

Genes (21): MDH1, CKMT1A, SLC25A11, IDH3B, GOT2, MDH2, SUCLA2, GPT2, SUCLG2, SFXN1, SUOX, GLS, PDHA1, GOT1, DLD, TST, MTHFD1, SHMT1, MAT2B, IDH3A, OGDH
Column: metabolites-15-00399.nxml-Table_1-Gene_Symbol

Paper: PMC12195403
